Paper: PMC11119099
Gene lists read by software from the paper's tables and supplementary files (Rummagene). Names were converted to human gene symbols, whatever the organism studied; row order is not kept.

Column: cimb-46-00252.nxml-Table_3-Gene
Genes (16): BMP1 COL1A1 CREB3L1 CRTAP FKBP10 IFITM5 MBTPS2 P3H1 PLOD2 PLS3 PPIB SERPINF1 SP7 SPARC TMEM38B WNT1
